Paper: PMC13714815
Source: Rummagene, which extracts columns of genes from supplementary tables. Genes are given as human symbols even where the study used another organism, and not in the table's order.

Column: SupplementaryFile1.docx-0-CCR7
Genes (5): PIK3CG, GAPDH, EBI3, CD1D, PTGER2

Column: SupplementaryFile2.xlsx-figure_8A-Unnamed_0; SupplementaryFile4.docx-6-Antigen
Genes (5): CD1D, PIK3CG, EBI3, PTGER2, CCR7

Column: SupplementaryFile4.docx-5-Gene
Genes (6): CCR7, PIK3CG, GAPDH, PTGER2, EBI3, CD1D
